Paper: PMC11813824
Source: Rummagene, which extracts columns of genes from supplementary tables. Genes are given as human symbols even where the study used another organism, and not in the table's order.

Column: 10456_2025_9970_MOESM21_ESM.xlsx-Sheet1-ProteinID; 10456_2025_9970_MOESM11_ESM.docx-2-ProteinID
Genes (23): TNFRSF8 CCL5 IL6 IL13 IL4 CXCL16 CCL25 VEGFA IL10 CCL17 IL3 CXCL9 TPO TNFSF8 IL9 CXCL13 IFNG CCL20 TNF IL17A IL5 CCL2 KITLG
